Paper: PMC10134284
Source: Rummagene, which extracts columns of genes from supplementary tables. Genes are given as human symbols even where the study used another organism, and not in the table's order.

Column: CAM4-12-8924-s003.xlsx-Sheet1-Unnamed_1
Caption: genes were identified from the published literature and MSigDB (The Molecular Signatures Database) (Table **S1**)  Table S1  Click here for additional data file
Genes (97): AHR B2M BACH2 BANK1 BLK BTLA CD160 CD2 CD226 CD244 CD27 CD274 CD28 CD40 CD40LG CD58 CD68 CD70 CD79A CD79B CD8A CLEC4C CLEC5A CTLA4 CXCR3 CYBB DDX4 EVI2B FCRL1 FCRL3 FOXP3 FUCA1 GPNMB GPR146 GPR15 GZMA GZMB HAVCR2 HLA-A HS3ST2 HSD17B11 HVCN1 ICOS ICOSLG IFIT1 IFIT2 IFIT3 IL32 IL3RA IL4 IL5 IRF7 IRF8 ISG20 KDM6B KLRC1 KLRF1 LAG3 LAIR1 LGALS9 LGMN LILRA4 MEGF9 MMP9 MNDA MX1 MX2 NECTIN3 NLRP12 PADI4 PDCD1LG2 PHEX PLD4 PRF1 PTCRA RALGPS2 RSAD2 SELL SELP SLAMF1 TAP1 TIGIT TM4SF19 TNFRSF18 TNFRSF25 TNFRSF4 TNFRSF8 TNFRSF9 TNFSF10 TNFSF14 TNFSF15 TNFSF18 TNFSF4 TNFSF8 TNFSF9 TRANK1 VSIR

Column: CAM4-12-8924-s003.xlsx-Sheet1-Unnamed_2
Caption: genes were identified from the published literature and MSigDB (The Molecular Signatures Database) (Table **S1**)  Table S1  Click here for additional data file
Genes (106): ADH1A ADH1B ADH1C AGT AKR1C2 AKR1C3 AMIGO2 ANKRD1 AOC3 APBA2 ASPA ATP8B4 C7 CA12 CADM1 CCDC68 CCL11 CCL7 CCL8 CDON CFAP69 CLDN1 CLIC2 CLMN CNTN4 CP CXCL12 CYP11A1 CYP24A1 DPT DRC11 EBF3 EFNB2 ELMO1 ENC1 ENPP5 FLI1 FMOD FXYD1 GABRA2 GALNT13 GALNT18 GFRA1 GNA14 GPR39 GRIK2 HSD11B1 IL33 IL7R INA ITGB8 JCAD KCND2 KIAA1217 KRT19 KYNU LEF1 LIPG LYPD1 MEDAG MGP MICAL2 NOVA1 NTF3 OTULINL PDLIM3 PKP2 PLA2G2A PLA2G4A PLCB4 PLPP4 PPARG PRKCH PTGS2 PTPRE RANBP17 RARB RBP1 RBP4 RERG RSPO3 SELENOP SEMA3E SEMA5A SESN3 SFRP1 SHC3 SLC40A1 SLC7A2 SLIT3 SMPDL3A SNCA SORBS2 ST6GALNAC5 STC1 STEAP1 STEAP2 TFAP2C TGFB2 TNFRSF1B TNFRSF21 TNFSF10 TNFSF4 TSHB ULBP2 VIPR2

Column: CAM4-12-8924-s003.xlsx-Sheet1-Unnamed_3
Caption: genes were identified from the published literature and MSigDB (The Molecular Signatures Database) (Table **S1**)  Table S1  Click here for additional data file
Genes (200): ABI3BP ACTA2 ADAM12 ANPEP APLP1 AREG BASP1 BDNF BGN BMP1 CADM1 CALD1 CALU CAP2 CAPG CCN1 CCN2 CD44 CD59 CDH11 CDH2 CDH6 COL11A1 COL12A1 COL16A1 COL1A1 COL1A2 COL3A1 COL4A1 COL4A2 COL5A1 COL5A2 COL5A3 COL6A2 COL6A3 COL7A1 COL8A2 COLGALT1 COMP COPA CRLF1 CTHRC1 CXCL1 CXCL12 CXCL6 CXCL8 DAB2 DCN DKK1 DPYSL3 DST ECM1 ECM2 EDIL3 EFEMP2 ELN EMP3 ENO2 FAP FAS FBLN1 FBLN2 FBLN5 FBN1 FBN2 FERMT2 FGF2 FLNA FMOD FN1 FOXC2 FSTL1 FSTL3 FUCA1 FZD8 GADD45A GADD45B GAS1 GEM GJA1 GLIPR1 GPC1 GPX7 GREM1 HTRA1 ID2 IGFBP2 IGFBP3 IGFBP4 IL15 IL32 IL6 INHBA ITGA2 ITGA5 ITGAV ITGB1 ITGB3 ITGB5 JUN LAMA1 LAMA2 LAMA3 LAMC1 LAMC2 LGALS1 LOX LOXL1 LOXL2 LRP1 LRRC15 LUM MAGEE1 MATN2 MATN3 MCM7 MEST MFAP5 MGP MMP1 MMP14 MMP2 MMP3 MSX1 MXRA5 MYL9 MYLK NID2 NNMT NOTCH2 NT5E NTM OXTR P3H1 PCOLCE PCOLCE2 PDGFRB PDLIM4 PFN2 PLAUR PLOD1 PLOD2 PLOD3 PMEPA1 PMP22 POSTN PPIB PRRX1 PRSS2 PTHLH PTX3 PVR QSOX1 RGS4 RHOB SAT1 SCG2 SDC1 SDC4 SERPINE1 SERPINE2 SERPINH1 SFRP1 SFRP4 SGCB SGCD SGCG SLC6A8 SLIT2 SLIT3 SNAI2 SNTB1 SPARC SPOCK1 SPP1 TAGLN TFPI2 TGFB1 TGFBI TGFBR3 TGM2 THBS1 THBS2 THY1 TIMP1 TIMP3 TNC TNFAIP3 TNFRSF11B TNFRSF12A TPM1 TPM2 TPM4 VCAM1 VCAN VEGFA VEGFC VIM WIPF1 WNT5A
